Source: Rummagene, which extracts columns of genes from supplementary tables. Genes are given as human symbols even where the study used another organism, and not in the table's order.

Genes (1281): ARHGAP29, SPATA17, STOX1, FMN2, MAP3K6, ZNF70, TFAP2E, CPEB3, ALG10, ABCB9, TAB3, EIF4A2, CFHR3, TBC1D32, UCHL1, ZACN, FBXO28, CRYZL1, GCLC, STXBP4, RBAK, ARHGAP27, NKAIN2, RHOJ, TACC1, XKR6, VPS18, ZNF619, CD79A, DNAJA3, ST3GAL3, PIK3AP1, FRY, ARID2, SMCR8, TTLL12, LRRC28, CNPY3, RPS24, TRDN, TIMD4, HNRNPDL, PMS1, KLF11, AREL1, RBFOX1, MYOZ3, BICD2, SLFN5, TNK2, RPRML, NIBAN3, ZNF12, SIAE, SH3KBP1, CEP57L1, ZNF585A, ATF6B, TSTD2, STK38, ARMC8, NDUFA10, LRRIQ3, OTOF, HNRNPLL, SYNRG, TVP23C, DNAJC14, PLCXD2, GK5, AVL9, GAS2L2, RBIS, CDYL2, SBDS, HPS4, MCF2L, AGBL1, ATM, NAA16, CCDC185, PPIL6, MACROD2, GOLGA3, CYTH2, MRTFA, ARHGAP20, ATL2, MSI2, FBXL14, DMWD, POLE4, SLC9A1, FBXO8, FYCO1, RAPH1, DNAJA4, STON2, NIPA1, KLC3, ABCC11, CDC42SE2, AKT1S1, ASB16, TMEM74, CMTM1, DCAF8, TWIST2, TCAIM, IRAK1, SPIRE1, GPR180, RAET1E, LUZP1, CASKIN1, DYNC2LI1, PLA2G4C, CTNNB1, USB1, SSH2, TP63, EXD2, HEXD, KCNIP3, IL16, PTGFR, IRAK2, LTAP1, SRCIN1, PTBP2, SLC2A13, CCDC122, RGR, ARHGDIB, COL25A1, KLF6, RTP1, SLC25A27, MCM9, CDK8, CYP2U1, ASB10, FANCM, ADAMTS19, BNIPL, PADI2, LEAP2, NLRX1, INTS4, BCL2L11, SPIN3, FGD6, CMTM3, PRR22, KLHL3, SLC29A2, SLC39A13, HIPK1, PGPEP1, AMER1, LARP1B, TXNL4A, SPATA32, SART3, TSC22D4, RAB42, STK32A, C22orf39, PRKD3, CACNA1D, SERPINB8, ANKAR, DRC9, PARP15, CIROZ, FOXP2, CALML6, EXD3, WFDC11, RHOBTB2, TNFRSF13C, AP1S3, RASGRF1, GSC, ANKRD36C, PROSER3, TMEM67, RNF207, BTBD16, ZNF678, LRRC43, CRISPLD2, ATAD3A, ZNF626, CYB5R3, ARL17A, KCNE4, PIK3C2A, MANEA, RGS12, GEMIN7, ZNF277, KBTBD6, MBTPS2, C5orf24, SPEF2, RILPL1, CNBD2, AGFG2, CNOT7, SNX13, C21orf58, RFC2, IREB2, TTLL3, ZNF341, KLHL29, AKAP12, HERPUD2, FRYL, VPS13B, RPUSD3, BEND7, DDX51, PDE8A, GAL3ST2, KIAA0513, PDGFRA, CENPI, MBD1, ZNF85, USP25, M1AP, TLE6, IGSF3, BACH1, MED25, ENTPD5, TYMS, CYP19A1, ACVR1C, ACAP2, ASXL2, AJUBA, CDKN3, FARP2, CXADR, FAM117B, TENM1, CADM2, CKAP2, NLGN4X, GDPD1, CREG2, WFIKKN2, EPHA7, PTGS2, LITAF, ESRRA, DNAH14, FCER1G, COL9A1, COCH, CBS, SRCAP, SLC4A5, USP32, PLB1, ZNF777, GOLGA7, KANSL1L, TIPRL, MYL12A, AK7, SPTLC1, WDR62, UBA1, CDH23, TRMT2B, HSPA6, TSNARE1, DTYMK, AFAP1L1, DDR1, LRCH3, HHIP, STKLD1, KRABD4, TRIOBP, PIK3IP1, TMEM171, PKD1L2, GPR156, PACSIN2, TTF2, STAU2, ATP6V1C2, MOXD1, GGNBP2, PHF23, GNG2, RCBTB1, HYCC2, ZNF569, C15orf40, RHOA, DRC10, JAK1, ASCC1, TRIM37, SDCCAG8, TIGD4, DYNLT2, JRK, DENND1B, SLC30A5, CEL, PKHD1, IHO1, YIF1B, BRD3, ARK2N, MFAP3, ANKRD23, PDE12, TMEM135, RIBC1, MFSD2A, C9orf72, DOCK2, BTBD7, PTGIR, LACC1, RSRC1, SNX21, SIK3, DGKE, SOCS4, CSNK1A1, CAMK2N2, TMEM192, ANKS6, WFS1, HELQ, UBE3C, ITGB1, TMEM163, DNAI4, OSCAR, SDC3, TMEM182, RELL1, SLC26A1, ATP6V0A2, MTHFD2L, EPB41, APBB1IP, CCDC13, RMDN2, SRSF12, SPPL3, BLTP1, VTI1A, SLC23A2, SLC38A4, SYNE3, BBS9, POLK, CNKSR2, PPP1R21, MAD2L1, ENTPD4, GOSR1, KLHL35, CDH19, PDE4D, CASP8, METTL6, RGS11, RUFY2, CAMKK1, EPHB3, TLCD5, PTPN11, CANT1, TMLHE, TIRAP, ARMCX4, ICA1L, PLEKHS1, RGS7, GDAP2, APH1A, LIN9, B4GALNT3, KLC4, ZNF655, SERPINC1, BRINP1, DDX31, NFS1, ARHGAP25, BRICD5, ATP11B, ZNF385B, CCDC89, IRF6, ZNF560, SF1, NOP9, NT5E, MBLAC2, ADAMTS15, TGFB3, PTCHD1, NDST1, JPH1, TMTC4, ANLN, CCSER2, C2, RASSF5, LRRC15, ITGB2, PSMD6, ZNF563, TLR4, TAPBP, EFNA2, DST, DTD1, COG3, DUSP16, VPS29, ARSG, NPHP3, PTCD2, NETO1, CATSPER2, MYO18B, ERAP2, TM2D3, ZNF570, CNOT1, NPAS3, ZNF638, SLC39A6, CLDN15, CARD8, CAMTA1, RABGAP1L, SRGAP1, RANBP3L, ARHGAP5, RAB7B, FILIP1L, SNED1, TRIB3, PALM2AKAP2, AGTRAP, TMIE, C11orf65, CCNG2, GRIK2, DSG2, SYCE1, UVSSA, OTUD7A, HOXC12, PSIP1, ZNF785, PARD3B, NAMPT, DPYD, EIF4G3, PHC3, CCDC69, SYMPK, MSRB3, RNH1, NYAP1, TIA1, NAALAD2, SPAG9, DNAJB9, GPBAR1, PABIR3, PTK7, SUV39H2, TRIM7, ASAH1, NATD1, GINS4, EPB41L4A, ZNF333, ARHGEF10, KCTD18, CNTNAP4, FGF7, DGKB, ADAMTS9, L3MBTL4, CYB5D1, OTOGL, IKZF2, CLASP2, NPB, SENP8, CARF, ARHGEF2, ZDHHC15, RSKR, MTBP, WNT9A, DNAJC11, LMOD3, RNF152, ZBTB24, CAMKMT, ZNF697, EFCAB13, LENG9, WDFY4, GHITM, ERCC8, MIER3, MISO1, LIG3, TLL1, SVEP1, PPA2, PCDHGA4, APLF, HS6ST2, KLHL40, IFT56, LRP1, NBEAL2, KIAA2013, ZAP70, ZNF547, GRIK5, SLC11A1, SUOX, ZNF843, TET3, IFIH1, ITGA11, TRNT1, ZNF146, VASH2, MBP, DRC2, ADAM15, UTS2R, VIM, CAPRIN2, ZNF41, GIPC3, SYNJ2, AKNAD1, AFF4, SPATA25, ADAMTSL1, GSTCD, B4GALNT1, NEXN, SLC26A7, GFOD1, LAPTM4B, C11orf58, SLC66A1, SAMD3, SOHLH2, KCNMB1, UGGT2, PIKFYVE, HUNK, SORBS2, ENTREP3, TRMT61A, GPR173, PIGQ, ELMO2, EXOC3L1, KDELR1, ACP1, RAPGEF6, GJD3, DUSP19, CRTAC1, BICD1, CELF1, FRAS1, FCHSD2, C9orf43, ATRIP, CILP2, PCDHAC1, PIGK, SNX25, PPP1R12B, CMTM4, CTNNA3, UNC5C, ARMC10, LETM2, LMLN, HP1BP3, CYGB, CLSPN, PDHA1, PHF20L1, CNNM2, ARL10, RECQL4, WWC1, EYA3, MITF, ZFP82, ANGPT1, SSH1, KIF6, KLK4, RBM33, OTUB2, LZTS2, ARSB, CENPL, ZSCAN4, RXFP2, SCRN3, THRSP, PRIM2, RAD9B, ST6GAL2, ADAMTS17, HECTD4, GTPBP3, GON4L, RHBDL3, PPIP5K1, PDE7A, CTDSPL2, GPNMB, IGFBP5, AMMECR1, CCDC181, EME2, GGA1, ST7L, RAG1, AGK, ZCCHC7, MLXIP, TMEM237, CREBRF, ZNF548, ZNF121, LPGAT1, DUSP18, ZNF644, MCPH1, ZNF398, USP36, ACOT11, PTPRC, TXNDC9, RICTOR, NAGA, FCHO2, CCDC150, TRPV3, PDSS2, ESYT2, C18orf54, SENP1, MIPOL1, CILK1, PANX2, ETS1, SLC5A3, ZNF583, RNF170, ARHGAP42, CEP19, WDR19, ASTN2, PER3, RPRD1A, GNG4, FGF1, DEPDC4, PTK6, NRP2, CCL5, NAIF1, MORN1, SMC1A, OSGIN2, TAF8, MAST4, TP73, SLC39A14, FBF1, HERC3, BRSK1, PRR14L, B3GALNT2, UBE2W, SLC10A7, NALCN, DCAF5, RASGEF1B, MED12L, ZNF417, FGD3, FGFR4, ALKBH5, PAX1, SEPSECS, GLYATL2, ZNF808, PLXNA3, RHEB, NFKBID, PPP2R5C, MBLAC1, SLC9A7, FBXO7, FBXL13, ZMYM3, CCSAP, PIAS2, RGS5, TRIM72, SYN2, MACF1, CEP120, CCDC116, POLR2B, ADAM32, PNKD, SMOX, SH3YL1, FBLIM1, KLHDC7B, MSANTD3, UHMK1, B3GNT7, AXDND1, CWC27, CBX3, ZNF207, TAF5L, RHEBL1, MTMR11, TRAPPC10, ALOX15B, ZSCAN20, METTL21A, RNF168, HDAC4, PCSK6, DBF4B, CCNL1, NLGN4Y, ATP6V1E2, KICS2, KRTAP2-3, PDXDC1, SREK1IP1, KLHL4, TAGLN, TCEANC, DMAC2L, SDE2, C5orf22, FANCB, WNK3, WNK1, GRHL1, WDR37, HSD17B12, OSBPL1A, FOXJ2, ARHGEF28, WDR17, PITPNM2, ACAN, PACS2, KIF26B, SLC2A4RG, PHF21A, THSD4, DNAH6, ANKLE1, C10orf67, CEP89, SYTL5, DIP2A, SRGN, STRIP2, RALGPS1, CDK15, NEDD1, PDE1C, TNFRSF10A, ZNF57, FRMD8, ANKRD13C, MOCS1, CDC25A, CCDC82, WWP2, LSM14B, RPTN, ATG9B, SP1, FRMD4A, CDHR1, KLHDC1, PLCD3, ZNF396, PGM5, MPP4, TMCC2, POLR2J, SYN1, ABCC4, FOXC1, TSLIG3B, TBC1D16, ADAM9, CACNA2D4, LLGL2, ZDHHC11, DNAH17, HAVCR2, CALN1, CLCC1, RTN4IP1, HOXD4, SETMAR, ACACB, TUBGCP3, ZMAT3, ZNF586, ARHGAP8, CHRM3, MTUS2, IL31RA, CCDC149, ADPRHL1, SUPT6H, DNM2, UBE2O, MBNL1, SLC4A8, ITGA9, HIF3A, PCNP, CRTAP, GRID1, RDH10, KCTD17, KIAA1217, DCTN5, EDARADD, JPH2, INPP5A, UBA6, ZNF641, PCDH10, ACSM5, VKORC1L1, ASB11, EVC2, FBXO36, RTTN, CSMD1, TAGAP, KCTD7, DAAM1, ALG14, GAMT, PXK, RBBP6, SPATA6L, PELO, IGSF22, C5orf46, SAE1, TAS1R1, MYO10, ZBTB3, GALNTL6, AKR1C1, CSPP1, NKAIN3, IL27, QKI, PIGX, PDZRN3, SCARB1, TK1, PHTF2, SNX32, ENAH, FLCN, BEST3, FIP1L1, ITPKB, FAM13C, CYP2E1, SLC36A1, GNB5, CCDC34, PTPN7, DCBLD1, PAXBP1, SESN3, ZNF512, CKAP5, LMNA, PRPF38A, SLC46A1, CEP170, ABRA, B3GALT6, SLC33A1, C1S, FHIP2A, CARD14, PROM2, PHLDB2, NEGR1, GOLM2, ATP8B3, SNX19, STEAP3, TAL2, RHOF, LACTB, CDH24, C19orf47, ZNF317, XTBD1, ADAT3, KLHL17, ANTXR2, NDUFS4, NKX2-3, TSGA10, CNTN1, ZNF354B, RHOB, SNX18, ZFC3H1, TAF5, IFNLR1, RHBDL2, ESYT3, ZNF26, RAI1, CCDC125, BAP1, SNRNP48, AK9, USP28, SAMD14, MYT1L, PAX8, STMN1, THADA, PIANP, RAD51B, ZNF215, ANKMY1, JMJD6, THRA, FAM120A, PCBD2, IMMP2L, XG, BNC1, SLC44A5, BRF1, CCNY, FBXO39, NTN5, MTSS2, ADAM22, RBL1, XRN1, TMEM106A, KATNAL2, FAM124A, MEGF10, MAGI1, ADAM21, GALNT18, NLGN2, TMEM53, ZNF75D, ARMCX5, NAV3, COBL, SYNCRIP, ZNF572, TMEM26, HDX, FUT8, H6PD, MTHFSD, ALS2, TIMM10, CCDC141, RBM14, ZNF24, TNRC6A, ASB14, HYDIN, HILPDA, CBFA2T2, RNF32, CNOT6L, CACNG6, WDR20, RASEF, NUMA1, NOX5, DZANK1, ZNF441, CBR4, CD79B, GNG12, PTCH1, SCARA5, CASS4, DYNLRB1, HFE, KLHL34, PSMD10, KCNIP2, ERC1, FAM76B, AKR1E2, DGKH, DTD2, PUS10, CATSPER1, POFUT2, KLF7, CD276, PTPRM, ETV4, SYT14, ATN1, RAP1A, CD96, HINT1, ADCY7, PIF1, NLRP10, MPHOSPH6, MAPK1, PPP1R3B, HNMT, IRGQ, DPY30, RANGAP1, TRIM4, PPM1F, STAT5B, BLTP3B, GRK7, MICALL2, APOL4, OTUD7B, MYO1H, VSTM4, TEAD1, MVB12B, UEVLD, PCDHGB7, TTC12, CHD2, DOK5, ETV3, PBLD, ZBTB44, BEST1, SMTN, FAM53B, TCP11L2, ELMOD2, HAS3, ST8SIA4, CNST, NEK11, PPHLN1, CEP70, DIP2B, DENND4A, NFX1, ARPC5, HEATR3, OTUD5, MLLT6, ABHD11, PGLS, TMEM145, MIER1, PDS5B, MCMDC2, FIGNL1, HDAC9, TTL, PTPRS, PARP11, TMEM126B, THEM4, PTPRO, ZNF791, NBEAL1, LYNX1, HELB, GIN1, CFL1, BRWD3, PEX13, SEC62, ARPP21, CCDC171, PKD1L1, PPARGC1B, DTWD1, L3MBTL2, BTBD9, TRMT44, SLC25A41, TERF2, ACAT1, PTPN21, STX6, ULK2, FSIP1, DDAH1, POMK, KIAA0825, ABCD3, SNAPC5, OXER1, ZBTB26, TGOLN2, ATF3, SHFL, STK35, OGDH, IDH1, PRR16, KLHL27, LHX4, ZFYVE16, RBM8A, TRAM2, TMEM185A, CIB3, AGBL3, TOR1A, DPCD, DRAXIN, ZNF446, GPSM1, POSTN, PRSS36, NEK4, SCIN, MYO3B, NKD1, ZBED1, RNFT2, TMX3, TMEM37, AZIN2, TTC39C, FBXL18, SLC4A4, CCDC57, RSPO2, ACTR2, CFAP92, ZNF555, CORO6, ZNF101, BRWD1, ZNF486, NMNAT2, SETD6, SKIC3, OSMR, MYO1D, SCAMP1, SLFN13, MKS1, MAN1A2, CFAP91, MAB21L3, RIMS1, TTBK2, CELF2, METTL8, WDR88, SLC35F6, ITIH5, CDCP1, PTGR3, C4orf33, ZNF718, TIGD1, CD55, SRRM2, BCL2L2, CFAP251, IL11RA, FAM227B, GTF3C3, B3GNT5, CCDC7, TAF2, PRR5L, BIRC5, CHD6, PGAM5, EARS2, CEMIP, ADAMTS4, ZMYND11, RBM18, ART5, BPNT1, WFIKKN1, KDM1B, CDKL1, MBNL2, SERPINB12, RBM15, FBN2, LARP4, CYP39A1, RMND1, HIPK4, ANO1, ZMYM6, HTR6, ASPHD1, AP5M1, RPS6KA5, SAR1B, CABP4, SCARF1, ACTR3B, SIM1, PDE5A, HRH3, CD99L2, EXOSC6, MCTP2, MCF2, NOL9, LRRC41, PRUNE2, PIP4K2B, ATF2, ZC3HAV1L, HNRNPM, MCTP1, CLDND1, PRKAA1, ZNF485
Column: 41598_2024_78634_MOESM1_ESM.txt--ID

Paper: PMC11551188
